Paper: PMC6883708
Source: Rummagene, which extracts columns of genes from supplementary tables. Genes are given as human symbols even where the study used another organism, and not in the table's order.

Column: 12864_2019_6277_MOESM10_ESM.xlsx-TOP_mRNAs_in_O_dioica-Unnamed_1
Caption: [18] (mostly ribosomal protein mRNAs) were significantly down-regulated (Fig. 1c, d and Additional file **10**)  Additional file 10: Table S3. Translational control of O. dioica mRNAs associated with genes that are orthologous to human genes encoding TOP mRNAs
Genes (53): EEF1B2, EEF2, EIF3A, EIF3E, EIF3H, EIF4B, FAU, NAP1L1, NPM1, PABPC1, RACK1, RPL11, RPL12, RPL13, RPL18, RPL23, RPL27, RPL27A, RPL30, RPL31, RPL32, RPL34, RPL35, RPL35A, RPL36AL, RPL37, RPL38, RPL4, RPL5, RPL6, RPL7A, RPL8, RPLP0, RPLP2, RPS11, RPS12, RPS13, RPS14, RPS16, RPS19, RPS20, RPS23, RPS24, RPS27A, RPS29, RPS3, RPS3A, RPS6, RPS8, RPS9, TPT1, UBA52, VIM
